Source: Rummagene, which extracts columns of genes from supplementary tables. Genes are given as human symbols even where the study used another organism, and not in the table's order.

Genes (9): FAU, RPS21, RPS23, RPS24, RPS25, RPS26, RPS27, RPS28, RPS29
Column: ic4c03819_si_001.pdf-1-S20

Paper: PMC11688670
